Paper: PMC9840838
Gene lists read by software from the paper's tables and supplementary files (Rummagene). Names were converted to human gene symbols, whatever the organism studied; row order is not kept.

Column: 12967_2022_3863_MOESM1_ESM.docx-5-Primer
Caption: (CANs) were collected from the Friendship Hospital of Yili Autonomous Prefecture Xinjiang between January 20**1**  Additional file 1: Fig.S1. The CD14 and CD68 expression level in THP-1 and M0-TAM cells. Fig.S2. TGFβR1 is an important receptor influenced by M2-TAMs in ESCC. Table. S1. Clinicopathological characteristics of ESCC patients. Table. S2. The distribution of CD163-positive macrophages in esophageal squamous cell carcinoma (ESCC) and Cancer adjacent normal (CAN) tissues. Table. S3. The expression of CD44 and OCT4 in esophageal squamous cell carcinoma (ESCC) and cancer adjacent normal (CAN) tissue. Table. S4. Univariate and multivariate analysis of clinicopathological characteristics and TGF-β1 with OS in ESCC patients. Table. S5. Summary of immunohistochemical and western blotting antibodies. Table. S6. Summary of qRT- PCR primer sequences
Genes (7): GAPDH, CD163, CD14, IL10, CD68, POU5F1, CD44
